Paper: PMC9249672
Gene lists read by software from the paper's tables and supplementary files (Rummagene). Names were converted to human gene symbols, whatever the organism studied; row order is not kept.

Column: mmc2.xlsx-Sheet1-Target_name
Caption: All qPCR primer sequences listed in **Table S1**  Table S1. The qPCR primer sequences related to STAR Methods
Genes (8): IL6 NPPA TNF CCL2 GAPDH TCEAL1 NPPB FN1
